Paper: PMC10209038
Source: Rummagene, which extracts columns of genes from supplementary tables. Genes are given as human symbols even where the study used another organism, and not in the table's order.

Column: main.nxml--Gene; mmc2.xlsx-Supplemental_Table_S8-Unnamed_1
Caption: pre-vasectomy SP sample with high and constant levels of the endogenous “light” peptides. LODs (**Table 1**)  Diagnostic performance of 18 testis germ cell–specific proteins measured by SRM in SPACRV1ACRBPDPEP3TEX101ACRSPACA5CRISP2SPACA3LYZL4LY6KSLC2A14MENTZPBPADAM30SPACA4PRSS55PRNDADAM18ELSPBP1CRISP1
Genes (20): ACR ACRBP ACRV1 ADAM18 ADAM30 C1orf56 CRISP1 CRISP2 DPEP3 ELSPBP1 LY6K LYZL4 PRND PRSS55 SLC2A14 SPACA3 SPACA4 SPACA5 TEX101 ZPBP
